Paper: PMC12830421
Source: Rummagene, which extracts columns of genes from supplementary tables. Genes are given as human symbols even where the study used another organism, and not in the table's order.

Column: 10120_2025_1671_MOESM2_ESM.xlsx-NFYAr_signature-Supplementary_Table_2
Genes (149): ACTB, ACTG2, ACTN1, ADAMTS9, ADAMTSL4, ADARB1, ADGRL2, ADPRH, AGPAT4, AKT3, ALDH1A3, ALPL, AMOTL1, ANKDD1A, ANKRD35, ANKRD53, ARHGAP10, ARHGAP22, BACH2, BEND6, BMP6, BOC, C1S, CALD1, CAPN6, CHRDL2, CHST3, CLEC4G, CLIP4, CMTM5, COL23A1, COL4A3, COL4A4, COLEC11, CPAMD8, CPNE8, CREB5, CRLF1, CRYAB, CYB5R3, CYP11A1, CYP1B1, CYP7B1, CYYR1, DEPP1, DES, DGKG, DISC1, DMD, DOK5, DPYS, DTX1, DYSF, DZIP1, EMILIN3, EPHB6, EVA1C, FADS3, FAM107A, FAM20C, FBXO17, FHL3, FLNA, FMO1, FNDC4, FXYD6, GBGT1, GFRA2, GLIPR1, GLIPR2, GPM6B, GPX7, GRM6, GSDME, HABP4, HHIPL1, HOXA3, HOXA4, ID4, IL34, ITGB1BP2, JPH2, KCNMB1, KLHL29, LEFTY2, LGI2, LIX1L, LYNX1, LYPD1, MAP7D1, MAP7D3, MAPRE2, MDFIC, MOXD1, MSN, NDRG2, NES, NGF, NRP2, NXN, OSR1, P3H2, PALM2AKAP2, PCOLCE2, PHKG1, PLAGL1, PLEKHG2, PLTP, PNMA8B, PNRC1, POMC, PPP1R1A, PPP1R3G, PRICKLE1, PRNP, PRXL2C, PTGFR, PXDC1, RBMS1, REM1, RGL1, RGS2, RHEX, RNF122, RNF144A, RNF150, RNF175, RNF217, ROR1, RSPO3, RTL8C, S100B, SAMD4A, SEMA5B, SERPINE2, SOD3, STON1, TACR1, TEAD2, TLE4, TMEM200C, TMEM71, TMOD1, TUBB6, UBE2E2, ZCCHC18, ZNF503, ZNF521, ZYX

Column: 10120_2025_1671_MOESM4_ESM.xlsx-Claudinlow_EMT-Supplementary_Table_4
Genes (2070): A2ML1, AARD, ABCA10, ABCA12, ABCA8, ABCA9, ABCB5, ABCC2, ABCC8, ABCC9, ABI3BP, ABRA, ACACB, ACKR1, ACOX2, ACOXL, ACSBG1, ACTA1, ACTA2, ACTC1, ACTG2, ACTL6B, ACTL8, ACTN1, ACTN2, ADAM33, ADAMTS1, ADAMTS15, ADAMTS16, ADAMTS20, ADAMTS8, ADAMTSL1, ADAMTSL3, ADARB1, ADCY1, ADCY2, ADCY5, ADCYAP1, ADCYAP1R1, ADGRB3, ADGRD1, ADGRF4, ADGRG2, ADGRV1, ADH1B, ADH4, ADH7, ADHFE1, ADIPOQ, ADRA1A, ADRA1D, ADRB2, ADRB3, AFF3, AFP, AGTR1, AHNAK2, AHSG, AKAP12, AKAP6, AKR1B10, AKR1C2, AKR7L, AKT3, ALB, ALDH1A2, ALDH1B1, ALDH3A1, ALOX12, ALOX12B, ALOX15, ALOXE3, ALPK3, AMBP, AMER3, AMOTL1, AMPH, AMTN, ANGPTL1, ANGPTL3, ANGPTL7, ANK1, ANK2, ANKRD33, ANKRD34B, ANKRD35, ANKRD45, ANKRD53, ANKS1B, ANLN, ANO3, ANO5, ANTXR2, ANXA6, AOC3, AOX1, AP1S2, APBB1, APOA2, APOBEC3B, APOD, APOH, AQP1, AQP7, AR, AREG, ARHGAP10, ARHGAP11A, ARHGAP11B, ARHGAP20, ARHGAP6, ARHGEF25, ARHGEF26, ARHGEF4, ARID3A, ARK2C, ARL4D, ARMC3, ARMCX1, ARMCX2, ARX, AS3MT, ASB16, ASB2, ASB5, ASCL1, ASF1B, ASPA, ASPM, ASPN, ASXL3, ATCAY, ATOH8, ATP12A, ATP13A4, ATP1A2, ATP1B2, ATP2A1, ATP2B4, ATP4A, ATP4B, ATP6V1B1, ATP6V1G2, ATP8A2, ATP8B2, ATRNL1, AUNIP, AURKA, AURKB, AVPR1A, AVPR2, B3GAT1, B3GNT4, B4GALNT2, B4GALNT4, BAAT, BAG2, BAIAP3, BAMBI, BARX1, BBOX1, BCAT1, BCHE, BDKRB1, BEND5, BEND6, BEST3, BEX4, BHLHE22, BHMT2, BIRC5, BLK, BLM, BMERB1, BMP3, BMP5, BMP7, BMPER, BNC2, BOC, BPI, BPIFA1, BPIFA2, BRCA2, BRINP2, BRIP1, BRME1, BTBD16, BTC, BTG2, BTN1A1, BUB1, BUB1B, C10orf105, C12orf56, C14orf132, C16orf89, C1QL4, C1QTNF2, C1QTNF4, C1QTNF7, C1QTNF9, C1R, C20orf204, C22orf23, C3orf18, C3orf70, C4BPA, C4BPB, C6orf141, C6orf58, C7, C8A, C8G, CA1, CA14, CA2, CA4, CA8, CAB39L, CACNA1C, CACNA1G, CACNA1H, CACNA2D1, CACNA2D3, CACNB2, CADM2, CADM3, CALCR, CALD1, CALN1, CAMK2A, CAMK2B, CAMK2G, CAMK2N2, CAMKV, CAND2, CAP2, CAPN11, CAPN14, CAPN6, CAPNS2, CARMIL3, CARTPT, CASQ1, CASQ2, CASTOR2, CAV1, CAVIN1, CAVIN2, CAVIN3, CBFA2T3, CBLN4, CBX2, CBX6, CBX7, CC2D2A, CCDC136, CCDC138, CCDC146, CCDC148, CCDC150, CCDC178, CCDC183, CCDC69, CCDC78, CCDC80, CCDC89, CCDC9B, CCIN, CCKAR, CCL14, CCL16, CCL19, CCL20, CCL21, CCL7, CCN5, CCNA2, CCNB1, CCNB2, CCNB3, CCNE1, CCNE2, CCNF, CCR7, CD164L2, CD177, CD1C, CD24, CD274, CD300LG, CD37, CD79B, CDC20, CDC25A, CDC25C, CDC42EP3, CDC45, CDC6, CDCA2, CDCA5, CDCA8, CDH1, CDH10, CDH12, CDH16, CDH19, CDH22, CDH23, CDH4, CDH9, CDK1, CDK5R2, CDK6, CDKL2, CDKN2A, CDO1, CDON, CDT1, CEACAM1, CEACAM7, CELA3A, CELF2, CELF3, CEMIP, CENPA, CENPE, CENPF, CENPI, CENPO, CENPU, CEP55, CERS3, CFAP206, CFAP20DC, CFAP251, CFAP43, CFAP47, CFAP65, CFAP74, CFC1B, CFD, CFHR1, CFL2, CGB7, CGNL1, CH25H, CHADL, CHAF1B, CHD5, CHGA, CHGB, CHIA, CHL1, CHMP1B, CHODL, CHRDL1, CHRDL2, CHRM2, CHRNA3, CHRNA4, CHRNB4, CHST13, CIDEA, CILP, CIMAP2, CIP2A, CKAP2L, CKB, CKMT2, CLCA2, CLCA4, CLCN2, CLDN19, CLDN5, CLDN6, CLDN8, CLDND2, CLEC17A, CLEC3A, CLEC3B, CLEC4G, CLIC4, CLIP3, CLIP4, CLMP, CLSPN, CLU, CLUL1, CLXN, CMA1, CMTM5, CMYA5, CNFN, CNGA3, CNGB3, CNKSR2, CNN1, CNR1, CNR2, CNRIP1, CNTN1, CNTN2, CNTN4, CNTNAP1, CNTNAP3, COCH, COL11A1, COL11A2, COL14A1, COL19A1, COL21A1, COL22A1, COL25A1, COL26A1, COL2A1, COL4A5, COL4A6, COL6A2, COL7A1, COL9A2, COL9A3, COLEC12, COPZ2, CORO6, COX7A1, COXFA4L3, CP, CPA6, CPEB1, CPED1, CPLX2, CPM, CPN1, CPNE6, CPXM1, CPXM2, CRB2, CRCT1, CRISPLD2, CRLF1, CRNN, CRTAC1, CRYAB, CRYBA2, CSAG1, CSAG2, CSAG3, CSDC2, CSF2, CSMD1, CSPG4, CSRP1, CSRP2, CSTA, CT45A1, CT45A2, CT45A5, CT55, CTAG1B, CTCFL, CTF1, CTNNA2, CTNNA3, CTRB2, CTSV, CTXN1, CX3CR1, CXADR, CXCL1, CXCL10, CXCL11, CXCL12, CXCL17, CXCL3, CXCL8, CXCL9, CXCR5, CXorf49B, CYBRD1, CYP19A1, CYP1A1, CYP1B1, CYP21A2, CYP24A1, CYP27B1, CYP2C8, CYP2D7, CYP2W1, CYP39A1, CYP51A1, CYS1, CYTL1, DAAM2, DAB1, DACT3, DAND5, DAPL1, DBF4, DCLK1, DCLK2, DCN, DCX, DDIAS, DDIT4L, DDN, DDR2, DEFB1, DEFB103B, DEFB4A, DEPDC1, DEPDC1B, DES, DGKB, DGKG, DGKI, DHCR24, DHCR7, DHH, DIAPH3, DIP2C, DISP2, DISP3, DIXDC1, DLC1, DLG2, DLGAP5, DLL3, DLX2, DLX3, DLX4, DLX6, DMBX1, DMD, DMGDH, DMP1, DMPK, DNA2, DNAAF3, DNAAF9, DNAH11, DNAH6, DNAJB5, DNMT3B, DOC2A, DOCK3, DOK6, DPF1, DPP6, DPT, DPYSL3, DRAXIN, DSTN, DTL, DTNA, DTX1, DUOX1, DUOXA1, DUOXA2, DUSP26, DUSP9, DYNAP, DYNC1I1, DZIP1, E2F1, E2F2, E2F7, E2F8, EBF2, EBF3, ECRG4, ECSCR, ECT2, EDARADD, EDNRA, EEF1A2, EFEMP1, EFEMP2, EFHC2, EGF, EHD2, ELANE, ELN, ELOVL3, EME1, EMILIN1, EML1, EML6, EMX1, ENKUR, ENOX1, ENTREP2, EPCIP, EPHA3, EPHA5, EPHA6, EPHA7, EPHA8, EPM2A, EPOP, ERCC6L, EREG, ERVFRD-1, ESCO2, ESM1, ESPL1, ESR1, ESRRB, EXO1, EXTL1, EYA2, EZH2, F2, F7, F8, FABP3, FABP4, FAIM2, FAM107A, FAM110D, FAM111B, FAM124A, FAM131C, FAM133A, FAM133B, FAM135B, FAM13C, FAM178B, FAM180A, FAM216B, FAM228A, FAM229B, FAM43B, FANCA, FANCD2, FANCI, FAT2, FAT3, FAT4, FAXC, FAXDC2, FBLN1, FBLN5, FBN3, FBXL16, FBXL22, FBXL7, FBXO2, FBXO32, FCER1A, FCER2, FCMR, FCRL1, FCRLA, FER1L5, FERMT2, FEV, FEZ1, FFAR2, FGA, FGB, FGF10, FGF2, FGF3, FGF5, FGF7, FGFBP1, FGFR1, FGFR2, FGFR3, FGG, FGL1, FGL2, FHL1, FHL5, FHOD3, FILIP1, FILIP1L, FLNA, FLNC, FLRT1, FLRT2, FMN2, FNBP1, FNDC5, FOLH1, FOXA1, FOXA2, FOXD3, FOXE3, FOXF1, FOXF2, FOXI1, FOXJ1, FOXM1, FOXN1, FOXP2, FOXS1, FRAS1, FREM1, FRRS1L, FRZB, FSD1, FST, FSTL4, FTCD, FUT9, FXYD1, FXYD6, FXYD7, FYCO1, FZD9, GABRA2, GABRA3, GABRA5, GABRB1, GABRB2, GABRQ, GABRR2, GAD1, GAGE12D, GAGE13, GAGE2C, GAGE2D, GAGE4, GALNT16, GALNT17, GAP43, GAPT, GARIN5B, GASK1A, GATA5, GBP5, GBP6, GC, GCKR, GDA, GDF10, GDF5, GDF6, GDF7, GDNF, GDPD2, GEM, GFAP, GFOD1, GFRA1, GFRA2, GFRA3, GGH, GHR, GINS1, GINS2, GIPR, GJA3, GJB7, GJC1, GLDC, GLI1, GLI3, GLP2R, GLRB, GLS2, GNA14, GNAL, GNAO1, GNAZ, GNG3, GNG4, GNG7, GNGT1, GOLT1A, GP1BA, GPBAR1, GPC2, GPER1, GPIHBP1, GPM6A, GPM6B, GPR135, GPR146, GPR155, GPR158, GPR17, GPR25, GPR78, GPR83, GPR88, GPRASP1, GPRASP2, GPRIN1, GPT, GPT2, GRAMD1B, GRAPL, GREM1, GREM2, GRHL1, GRHL3, GRIA1, GRIA2, GRIK3, GRIK5, GRIN1, GRIN2A, GRM4, GRM6, GRM8, GRPR, GSDMC, GSN, GSTA1, GSTA2, GSTM5, GTF2A1L, GTSE1, GTSF1, GUCY1A1, GUCY1B1, GYG1, GYPC, GZMB, H2AC16, H2AC17, H2BC11, H2BC9, H3C10, H3C14, HACD1, HACD4, HAL, HAND2, HAP1, HAPLN1, HAS1, HAS3, HASPIN, HAVCR1, HBB, HCAR2, HCAR3, HCN3, HCN4, HDAC4, HELLS, HEPHL1, HGF, HHIPL2, HHLA2, HIPK4, HJURP, HK2, HLA-G, HLF, HMGA2, HMGB3, HMGCS1, HMMR, HOOK1, HOPX, HORMAD1, HOXA2, HOXA4, HOXA5, HOXA9, HOXC12, HOXC13, HOXC9, HOXD10, HOXD11, HOXD13, HPN, HPSE, HPSE2, HPX, HROB, HS3ST4, HSD17B6, HSPA12A, HSPA2, HSPA6, HSPB2, HSPB3, HSPB6, HSPB7, HSPB8, HTR2A, HTR2B, HTR2C, IBSP, ICA1L, ICAM5, ID4, IDO1, IFNG, IGF1, IGF2BP1, IGF2BP2, IGF2BP3, IGFALS, IGFBP1, IGFBP4, IGFBP6, IGFBP7, IGFN1, IGLON5, IGSF11, IGSF9, IGSF9B, IL11RA, IL12RB2, IL17A, IL17B, IL17C, IL17D, IL17RB, IL17RD, IL19, IL1RN, IL20RB, IL31RA, IL36A, IL36RN, IL37, ILK, INHA, INKA2, INMT, INPP5A, INSYN1, IQCH, IQGAP3, IQSEC3, IRAG1, IRX2, IRX3, IRX4, IRX5, ISL1, ISL2, ISM1, ISM2, ITGA1, ITGA5, ITGA7, ITGA8, ITGA9, ITGB1BP2, ITIH3, ITIH5, ITPKB, ITPRID1, IVL, JAKMIP2, JAM2, JAM3, JPH2, JPH4, KANK2, KATNAL1, KBTBD12, KCNA1, KCNA2, KCNA5, KCNB1, KCNB2, KCNC1, KCND1, KCND3, KCNE4, KCNH2, KCNIP1, KCNIP2, KCNIP4, KCNJ10, KCNJ11, KCNJ15, KCNJ16, KCNJ8, KCNK2, KCNK3, KCNMA1, KCNMB1, KCNQ2, KCNQ4, KCNQ5, KCNS2, KCNT1, KCNT2, KCTD8, KERA, KHDC1L, KIAA0319, KIAA0408, KIAA1549L, KIAA1614, KIF11, KIF14, KIF15, KIF18A, KIF18B, KIF19, KIF1A, KIF20A, KIF23, KIF2C, KIF4A, KIF4B, KIFC1, KIR2DL4, KIRREL3, KISS1, KLC3, KLF17, KLF8, KLF9, KLHDC1, KLHL38, KLHL4, KLHL41, KLHL42, KLK1, KLRC2, KLRG2, KNG1, KNL1, KPNA2, KREMEN2, KRT13, KRT14, KRT16, KRT17, KRT31, KRT4, KRT5, KRT6A, KRT6B, KRT6C, KRT78, KRTDAP, KSR2, KY, LAMA1, LAMA2, LAMC3, LARGE2, LAYN, LCN12, LDB3, LDHC, LDLRAD4, LDOC1, LEPR, LGALS7, LGALS7B, LGALS9B, LGALS9C, LGI1, LGI2, LGI4, LHFPL3, LHFPL4, LHFPL6, LHX1, LHX2, LIMS2, LINGO3, LIPF, LIX1, LMNB1, LMO1, LMO3, LMOD1, LMOD3, LOC728392, LONRF2, LPAR4, LPP, LRCH2, LRFN2, LRFN5, LRGUK, LRP8, LRRC10B, LRRC15, LRRC17, LRRC2, LRRC4, LRRC4C, LRRC56, LRRC7, LRRN3, LRRN4CL, LRRTM1, LSAMP, LTB, LTBP1, LTC4S, LURAP1, LY6G6C, LY6H, LYPD3, LYPD6B, LYVE1, MAB21L1, MAB21L2, MAD2L1, MADCAM1, MAGEA1, MAGEA10, MAGEA11, MAGEA12, MAGEA2, MAGEA3, MAGEA4, MAGEA6, MAGEA8, MAGEA9B, MAGEB2, MAGEC1, MAGEC2, MAGEE1, MAGI2, MAMDC2, MAN1C1, MAOB, MAP1A, MAP1B, MAP3K20, MAP6, MAP7D2, MAPK10, MAPK4, MAPT, MARCHF4, MASP1, MAST1, MAT1A, MATN2, MATN4, MBOAT4, MCAM, MCEMP1, MCM10, MCM2, MCOLN3, MDGA2, MED12L, MEGF10, MEIOC, MEIS1, MELK, MELTF, MEOX1, MEOX2, METTL24, MEX3A, MFAP4, MFSD2B, MGAM, MGARP, MGP, MICU3, MID2, MKI67, MKRN3, MKX, MLNR, MME, MMP1, MMP11, MMP12, MMP13, MMP23B, MMP3, MMP8, MN1, MND1, MORN5, MPDZ, MPP7, MPPED2, MPZ, MRGPRF, MROH6, MROH7, MS4A15, MSANTD1, MSRB3, MST1, MT1H, MTFR2, MTNR1A, MTSS2, MTURN, MTUS2, MUC1, MUC21, MUC4, MUC5B, MUCL3, MUSTN1, MXRA7, MYBL2, MYBPHL, MYH11, MYH16, MYL6, MYL9, MYLK, MYO16, MYO3A, MYO7A, MYOC, MYOCD, MYOM1, MYOM3, MYOT, MYOZ3, NAA11, NACA2, NACAD, NACC2, NALF2, NAP1L2, NAP1L3, NAP1L5, NAV3, NBEA, NCALD, NCAM1, NCAM2, NCAPG, NCAPG2, NCAPH, NCR3, NCS1, NDC80, NDN, NEB, NECAB1, NEFH, NEFM, NEGR1, NEIL3, NEK2, NETO2, NEUROD1, NEXMIF, NEXN, NFASC, NFATC4, NFIA, NFIC, NFIX, NGB, NGF, NGFR, NHLH2, NHSL2, NIBAN1, NIBAN3, NIPAL4, NKAIN1, NKAPL, NKPD1, NKX2-2, NKX2-5, NKX2-8, NKX3-2, NKX6-2, NLGN1, NLGN3, NLRP11, NLRP4, NLRP7, NME5, NMUR1, NOS1, NOTUM, NOVA1, NOX1, NPAS3, NPAS4, NPFFR2, NPHS1, NPM2, NPPC, NPR1, NPR2, NPTX1, NPY, NR2F1, NRCAM, NRG2, NRIP2, NRK, NRP2, NRSN1, NRTN, NRXN1, NRXN2, NRXN3, NT5DC3, NTF3, NTN1, NTRK3, NTSR1, NUDT10, NUF2, NUSAP1, NXF2, NXPH3, NXPH4, ODAD2, OGN, OIP5, OLFML3, OMD, OPRK1, ORC1, ORC6, ORM2, OSR1, OTOF, OTX1, P2RX2, P2RX3, P2RY14, PABPC4L, PABPC5, PAGE1, PAK6, PALD1, PALLD, PALM, PALM2AKAP2, PAMR1, PANX2, PARD6B, PARPBP, PARVA, PASD1, PAX2, PBK, PBX1, PBX3, PCDH10, PCDH20, PCDH7, PCDH9, PCDHA1, PCDHA11, PCDHA5, PCDHGA12, PCDHGA2, PCDHGA3, PCDHGA5, PCDHGA6, PCDHGB1, PCDHGB6, PCDHGB7, PCDHGC3, PCLAF, PCP4, PCP4L1, PCSK6, PCSK9, PDE1A, PDE1B, PDE1C, PDE2A, PDE3A, PDE5A, PDE7B, PDE8B, PDIA2, PDK4, PDLIM3, PDLIM4, PDLIM7, PDZD4, PDZRN3, PDZRN4, PEBP4, PENK, PGA3, PGA5, PGBD5, PGLYRP1, PGLYRP3, PGLYRP4, PGM5, PGR, PHKG1, PHLDA2, PHLDA3, PHLDB2, PHOX2A, PHOX2B, PHYHD1, PHYHIP, PI16, PIMREG, PIP4P2, PIRT, PITPNM3, PKD1, PKD2, PKHD1L1, PKIA, PKIG, PKLR, PKMYT1, PKNOX2, PLA2G3, PLA2G4C, PLA2G4E, PLA2G5, PLAC9, PLCD4, PLD4, PLEKHD1, PLEKHG4, PLEKHG4B, PLEKHN1, PLEKHO1, PLIN1, PLIN4, PLK1, PLK4, PLN, PLP1, PLPP7, PLPPR4, PLSCR4, PLXNA4, PLXNB3, PMCH, PMFBP1, PMP2, PNCK, PNMA5, PNPLA1, PNPLA3, PODN, POLE2, POLQ, POPDC1, POPDC2, POU3F2, POU4F1, POU5F1B, POU6F1, PPBP, PPIAL4C, PPM1E, PPP1R12A, PPP1R12B, PPP1R12C, PPP1R14A, PPP1R1A, PPP1R1C, PPP1R3C, PPP1R3G, PPP2R2C, PPP2R3A, PPP4R4, PRAC2, PRAME, PRC1, PRDM12, PRDM6, PRDM8, PRELP, PRG4, PRICKLE1, PRICKLE2, PRIMA1, PRKAA2, PRKAR2B, PRKCB, PRKD1, PRKG1, PRKN, PRLHR, PRND, PRNP, PRPH, PRPH2, PRR11, PRR18, PRR19, PRRT1, PRRT4, PRSS23, PRSS27, PRSS33, PRSS50, PRTG, PRUNE2, PSAT1, PSD, PSRC1, PTBP2, PTCH2, PTCHD1, PTF1A, PTGDS, PTGER1, PTGER3, PTGFR, PTGIS, PTH1R, PTH2R, PTN, PTPN5, PTPRR, PTTG1, PTX3, PYGM, PYGO1, PYY, R3HDML, RAB23, RAB26, RAB3B, RAB6B, RAB9B, RAC3, RAD51, RAD51AP1, RAD54L, RAET1L, RAI2, RAMP1, RAMP3, RANBP3L, RASD2, RASGRP2, RASL11B, RASL12, RASSF10, RASSF6, RBFOX3, RBM24, RBMS3, RBP5, RBP7, RBPJL, RBPMS, RBPMS2, RCAN2, RDH12, RDM1, RECQL4, REEP1, REEP2, REG1B, RELN, REM1, RERG, RERGL, RFX6, RGL3, RGMA, RGMB, RGS13, RGS4, RHBG, RHCG, RHEX, RHOB, RHOJ, RHOV, RIBC2, RIC3, RIMS1, RIMS3, RIMS4, RIPPLY3, RND2, RNF112, RNF150, RNF180, RNLS, ROM1, ROR2, ROS1, RPRM, RPRML, RRAS, RRM2, RSPO1, RSPO2, RSPO3, RSPO4, RTBDN, RTKN2, RTL3, RUFY4, RUMY1, RUMY2, RUMY4, RUNX1T1, RXFP1, RXRG, RYR2, RYR3, S100A2, S100A7, S100A7A, S100A8, S100A9, S100B, S1PR3, SAA1, SAA2, SAA4, SACK1A, SACK1C, SACK1D, SAGE1, SALL2, SALL4, SAMD11, SAMD4A, SAPCD2, SATB2, SBK1, SBSPON, SCAND3, SCARA3, SCARA5, SCD, SCG3, SCGB1A1, SCGB3A1, SCHIP1, SCN11A, SCN2B, SCN4B, SCN5A, SCN7A, SCNN1B, SCNN1G, SCRG1, SCRT1, SCT, SCUBE1, SCUBE2, SCX, SDC3, SELENOM, SELL, SELP, SEPTIN3, SERP2, SERPINA1, SERPINA10, SERPINA9, SERPINB13, SERPINB2, SERPINB3, SERPINB4, SERPINF1, SERPINF2, SERTAD4, SERTM1, SETBP1, SEZ6L, SFN, SFRP1, SFRP2, SGCA, SGCD, SGCG, SGK2, SGO1, SGO2, SH2D5, SH3BGR, SH3BGRL, SHCBP1, SHISA9, SHISAL1, SHISAL2A, SIM2, SIX1, SIX2, SIX3, SKA1, SKA3, SKIDA1, SLAMF9, SLC15A1, SLC16A2, SLC17A9, SLC18A3, SLC22A11, SLC22A17, SLC23A1, SLC25A21, SLC25A23, SLC25A4, SLC26A3, SLC26A9, SLC29A2, SLC2A1, SLC2A4, SLC30A10, SLC30A3, SLC34A2, SLC34A3, SLC35F1, SLC38A3, SLC38A4, SLC44A5, SLC45A1, SLC45A2, SLC4A11, SLC5A12, SLC5A7, SLC6A11, SLC6A12, SLC6A14, SLC6A15, SLC6A16, SLC6A4, SLC7A11, SLC7A3, SLC8A1, SLC8A2, SLC9A2, SLC9A9, SLCO1A2, SLCO1B1, SLCO1B3, SLCO1C1, SLCO4C1, SLIT1, SLIT2, SLIT3, SLITRK3, SLITRK5, SLMAP, SLURP1, SMAD9, SMARCD3, SMC1B, SMOC2, SMPX, SMTN, SMYD1, SNAP91, SNX32, SOBP, SOD3, SOHLH1, SORBS1, SORBS2, SORCS1, SOX11, SOX17, SP6, SPAG17, SPAG5, SPARCL1, SPART, SPATA17, SPATA31G1, SPC25, SPEF1, SPEG, SPINK4, SPINK7, SPOCK1, SPON1, SPRR1A, SPRR1B, SPRR2A, SPRR2D, SPRR2E, SPRR3, SPTSSB, SPX, SQLE, SRCIN1, SRF, SRL, SRPK3, SRPX, SSBP2, SSC5D, SSPN, SSTR1, SSTR5, SSX1, SSX2, SSX4, ST3GAL3, ST6GALNAC6, ST8SIA1, ST8SIA3, STAB2, STAC, STARD13, STARD4, STEAP4, STIL, STK31, STMN2, STON1, STON1-GTF2A1L, STRC, STRIP2, STUM, STX1A, STX1B, SUCNR1, SUSD4, SVEP1, SVIL, SVOP, SYCE2, SYCP2, SYDE2, SYNC, SYNE1, SYNE4, SYNM, SYNPO, SYNPO2, SYPL2, SYT11, SYT14, SYT15, SYT5, SYT7, TAC1, TAC3, TACC1, TACC2, TACC3, TACR2, TAFA4, TAGLN, TBX4, TCEAL1, TCEAL2, TCEAL3, TCEAL5, TCEAL6, TCEAL7, TCF21, TCF7L1, TCL1A, TCP11, TDRD10, TDRD12, TDRD5, TDRD9, TEDC2, TEKT2, TENT5B, TERT, TESMIN, TEX11, TEX19, TEX35, TF, TFAP2C, TFR2, TFRC, TGFB1I1, TGFB3, TGFBR3, TGM1, THBS4, THPO, THRSP, TICRR, TIGD3, TIMELESS, TINCR, TK1, TKTL1, TLL1, TLL2, TLN1, TMED6, TMEM100, TMEM119, TMEM130, TMEM132A, TMEM132C, TMEM132E, TMEM145, TMEM200B, TMEM240, TMEM245, TMEM35A, TMEM40, TMEM47, TMEM52, TMEM59L, TMEM61, TMEM63C, TMEM97, TMOD1, TMPRSS11A, TMPRSS11B, TMPRSS11D, TMPRSS11F, TMPRSS13, TMPRSS15, TMPRSS6, TNC, TNFRSF13C, TNFRSF19, TNFSF12, TNN, TNNI1, TNNI3K, TNNT3, TNS1, TNS2, TNS4, TNXB, TOP2A, TP53AIP1, TP63, TP73, TPH1, TPM1, TPM2, TPO, TPTE, TPX2, TRAIP, TRARG1, TRIB3, TRIM10, TRIM40, TRIM50, TRIM71, TRIP13, TROAP, TRPC1, TRPC4, TSACC, TSHZ1, TSHZ2, TSHZ3, TSLP, TSPAN18, TSPAN2, TSPEAR, TSPYL2, TTBK1, TTC28, TTK, TTLL11, TTLL7, TTR, TUB, TUBA1A, TUBB6, TWIST2, TXLNB, TYMS, UBE2C, UBE2S, UBE2T, UCN2, UGT1A1, UGT1A10, UGT1A6, UGT1A9, UGT2B4, UGT3A2, UGT8, UHRF1, ULBP1, ULBP2, ULBP3, UNC45B, UNC80, UPK2, USH1G, USP43, USP44, USP51, VAT1L, VCL, VCX, VCX3A, VEGFA, VEGFD, VEPH1, VIP, VIPR2, VIT, VLDLR, VPREB3, VSIG8, VSTM4, VTN, VWA3B, VWA5B2, VWC2, VWDE, VXN, WARS1, WDR62, WDR87, WFDC1, WFDC5, WFIKKN2, WIF1, WNT2B, WNT7A, WNT9A, WSCD2, WT1, WWTR1, XIRP1, XKR4, XKRX, XRCC2, ZBED2, ZBTB16, ZBTB20, ZBTB4, ZBTB47, ZC3H12A, ZCCHC12, ZCCHC24, ZCWPW2, ZDHHC15, ZEB1, ZFHX4, ZFP42, ZFPM2, ZNF135, ZNF154, ZNF215, ZNF280A, ZNF385B, ZNF385D, ZNF415, ZNF423, ZNF454, ZNF471, ZNF483, ZNF492, ZNF560, ZNF626, ZNF662, ZNF677, ZNF695, ZNF716, ZNF750, ZNF835, ZNF843, ZNF853, ZPLD1, ZSCAN18, ZWINT
